Paper: PMC7419210
Source: Rummagene, which extracts columns of genes from supplementary tables. Genes are given as human symbols even where the study used another organism, and not in the table's order.

Column: 13059_2020_2074_MOESM2_ESM.xlsx-Table_S4-Unnamed_3
Caption: to reconstruct the evolutionary history of LCR16a, we selected BAC clones from the marmoset (CH**2**)  Additional file 2: Table S1. List of large-insert clones from OWM, NWM and prosimian lineages. Table S2. List of LCR16a positive clones from apes. Table S3. Sequence contigs generated using large-insert BAC clones. Table S4. Characteristics of LCR16a-associated duplications. Table S5. dN/dS ratio analysis (synonymous/nonsynonymous) for individual NPIP exons. Table S6. Primer sequences for BAC hybridization probes. Table S7. Primer sequences for RT-PCR expression experiments. Table S8. Oligonucleotide capture probes used for Iso-Seq analysis
Genes (23): ACAD8, ANKRD18B, AP2A2, BFAR, CRNKL1, LITAF, MPV17L, NAA20, NCKAP5, PARN, PDE4DIP, PDXDC1, PKD1, PLA2G10, REXO1, RIN2, RMI2, RRN3, SLC36A4, SNTG1, TEKT5, THYN1, VPS26B

Column: 13059_2020_Article_2074.nxml--Genes
Caption: We assigned 11 LCR16a marmoset duplications to six distinct chromosomes (chr16, chr11, chr**2**)  LCR16a-associated gene-containing segmental duplicationsNPIPLITAFRMI2CTD-3088G3MTRNR2LANKRD18BRNA exonuclease 1 homologVPS26BThymocyte nuclear protein 1Acyl-CoA dehydrogenase family member 8SLC36A4PDXDC1MPV17LPARNPhospholipase A2Bifunctional apoptosis regulatorPDE4DIPRIN2NAA20Crooked neck pre-mRNA splicing factor 1TEKT5LINC01214NCKAP5AP2A2SNTG1RRN3ACSM2A, ACSM5
Genes (16): ANKRD18B, AP2A2, LITAF, MPV17L, NAA20, NCKAP5, PARN, PDE4DIP, PDXDC1, RIN2, RMI2, RRN3, SLC36A4, SNTG1, TEKT5, VPS26B
